Paper: PMC6777859
Gene lists read by software from the paper's tables and supplementary files (Rummagene). Names were converted to human gene symbols, whatever the organism studied; row order is not kept.

Column: v1.xml-Table_1-Gene
Genes (15): ERBB2 FGFR1 PIK3CA AKT1 PTEN ALK DDR2 MET NRAS MAP2K1 RET BRAF EGFR ROS1 KRAS
